Paper: PMC4073647
Source: Rummagene, which extracts columns of genes from supplementary tables. Genes are given as human symbols even where the study used another organism, and not in the table's order.

Column: v1.xml-Table_II-GeneName
Genes (70): A2M ACTB ADH1B AKR1C3 ALDH2 ALDH3A1 ALDOC ANXA3 ANXA5 APCS APOA1 APOB APOC3 BLVRA C1QC C2 C3 C4B CD44 CFL1 CTSD CTSZ DBI DPP4 ENO1 ENO2 FBP1 FGA FGB FGG FHL1 FLNA FN1 GALNT5 GPRC5A GSTM5 HP HPR ICAM1 IDH1 KRT1 KRT10 KRT79 KRT9 LGALS3 LGALS3BP LUM MARCO MDH1 MSLN MUC1 MYH11 NAPSA PEBP1 PGC PLEC PPIA PRDX6 PTGDS RNASE1 SDCBP SFTPA1 SFTPD SH3BGRL SLC25A24 SLC34A2 TAGLN2 TGFBI UBE2N VIM
